Paper: PMC10687542
Gene lists read by software from the paper's tables and supplementary files (Rummagene). Names were converted to human gene symbols, whatever the organism studied; row order is not kept.

Column: Table_2.docx-0-Gene_Symbol
Caption: patients and found that 54 proteins were significantly different between the two groups ( **Table S2**)  Click here for additional data file
Genes (51): F12, ADGRG6, APOF, S100A12, CR2, ACTA1, PF4, ATRN, IGFBP3, C8B, CBLN4, ITIH3, ITIH4, SERPIND1, HGFAC, XPNPEP2, TPM4, APOC4, REG1A, ARHGDIB, C8A, SSC5D, VNN1, F13A1, CA2, CTSZ, CETP, OAF, KIT, REG3A, C9, ITIH1, VWF, CD34, IGF2, LTBP1, PODXL, OLFM1, CTBS, MMP2, FN1, ITIH2, CD44, OGN, QSOX1, PPBP, APOC3, FCGBP, ALB, PLEK, GSN

Column: fendo-14-1171397.nxml--Gene_Symbol
Caption: between the two groups, with 34 proteins were upregulated and 28 were downregulated ( **Table 2**)  List of proteins found to be significantly differentially abundant between lean NAFLD patients and lean controls, with efficiency comparison of diagnostic indicatorslowerAPOFC9CA2C8BGSNAPOHVWFATRNITIH3CD163CFHPON3ITIH1MMP2C4BPAARHGDIBLTFVNN1QSOX1CTSZITIH2PTPRJF13A1SSC5DTHBS1ICAM2APOBBTDCAP1CNTN1IGFBP3AFMHGFACOLFM1SPP2SERPINA7GOLM1IGHV3-7SERPINF1S100A12TXNFLNALCN2IGKV3D-20IGKV2-30ANPEPFAM3CAPOC3CFIENO1P4HBIGFBP7APOC2KITMMP9ITGB1ENGCFPFCGBPKRT5S100A8PODXL
Genes (59): ENG, FCGBP, OLFM1, C9, APOC2, CTSZ, ATRN, CAP1, VNN1, FLNA, FAM3C, IGFBP7, SERPINF1, KRT5, CFI, CFP, CA2, KIT, GOLM1, CD163, ITIH2, LTF, PON3, P4HB, IGFBP3, GSN, HGFAC, S100A12, APOB, ENO1, ARHGDIB, ITIH1, APOH, SERPINA7, TXN, LCN2, MMP2, BTD, PTPRJ, MMP9, ITGB1, ICAM2, SPP2, THBS1, S100A8, C8B, QSOX1, PODXL, CNTN1, ITIH3, AFM, APOC3, C4BPA, CFH, F13A1, SSC5D, ANPEP, APOF, VWF

Column: Table_1.docx-0-Gene_Symbol
Caption: of 59 proteins, of which 30 and 29 were up- and down-regulated, respectively ( **Table S1**)  Demographic, clinical, anthropometrical and laboratory characteristics of 80 subjects in proteomics study  Click here for additional data file
Genes (57): SBSN, CR2, ADGRG6, FAH, CNTN4, TAGLN2, GOLM1, PROC, CETP, LGALS3BP, PAM, TKT, NEO1, REG3A, CD5L, PGLYRP2, GP6, F9, PLEK, S100A12, ENPP2, OAF, GP5, AHSG, C1RL, MGP, FCN2, APOF, PFN1, REG1A, TXN, DKK3, MMP9, CACNA2D1, SEMA4B, XPNPEP2, PROS1, APCS, S100A8, FLT4, RBP4, CD34, CA1, CBLN4, RARRES2, COL6A1, PTGDS, LCN2, HSPA8, CTBS, MAN2A1, THBS1, SERPINA11, IGLL5, UBE2L5, SAA4, TFRC
